Paper: PMC6029482
Source: Rummagene, which extracts columns of genes from supplementary tables. Genes are given as human symbols even where the study used another organism, and not in the table's order.

Column: NP2018-7692182.nxml--Gene
Genes (6): PROCR, IL1A, CCL2, TNF, CCL1, HPRT1
